Paper: PMC7616986 (part 4 of 6)
Gene lists read by software from the paper's tables and supplementary files (Rummagene). Names were converted to human gene symbols, whatever the organism studied; row order is not kept.

Column: EMS181817-supplement-Supplemenatry_tables.pdf-347-ZNF131
Genes (23): ANGPTL6 ATP6V1B1 C16orf46 CATSPERE CCDC110 CLEC2A DHX38 ENPP3 EYA3 FAM181B MPIG6B MSRA NAT16 NUS1 PIBF1 PIGN RPRML SCN3A SENP6 SLC44A3 TRAPPC12 TTLL11 VEPH1

Column: EMS181817-supplement-Supplemenatry_tables.pdf-348-RNF125
Genes (22): ADAMTS6 AKR1C4 ANK1 ARMC7 ATRIP CD247 ENGASE FAM78B FAXC GABPB2 GNGT1 GPR65 KMT5A NXPE3 RWDD3 SCD5 SEC63 SP4 TP53BP1 TPD52L2 TRMT10B VPS16

Column: EMS181817-supplement-Supplemenatry_tables.pdf-349-GIF
Genes (27): BACE1 CLNK CPNE4 D2HGDH DDX43 DLK2 DRAXIN ETAA1 FGD2 GLCE H3-5 IRX3 LEPROTL1 MAGEH1 MIIP MT1HL1 PADI3 PLA1A SOX5 STIM2 TAFA2 TLE6 TMEM170B TRMO ULK3 VPS33B ZNF710

Column: EMS181817-supplement-Supplemenatry_tables.pdf-350-GGT5
Genes (22): ADAM32 BMX CREBZF CRLF1 CYRIB GLYR1 H2AC17 HECW2 MYBL1 MYLK4 N4BP2L1 NXPE2 PLCG2 RNF180 SCAMP4 SHROOM2 SLC16A1 SULT1C4 TSTD2 ZC3HAV1L ZNF354A ZNF652

Column: EMS181817-supplement-Supplemenatry_tables.pdf-351-CTC_338M12
Genes (22): A1CF ABI3 C2CD2 COL10A1 DLG2 DLX4 EID2B GAB3 KRABD5 NR1H3 PCDHGA11 PLXDC2 RBBP9 REM1 SEC62 SELENOW SPAG1 SZRD1 TAF3 USP27X ZNF234 ZNF574

Column: EMS181817-supplement-Supplemenatry_tables.pdf-352-RP11_66N24
Genes (20): APOBEC3H ARHGAP25 BMPER BMPR1A CARD8 CEP126 GJC3 GPR173 KRT40 KRT75 LCTL MPZ PAK4 PHF7 PNOC PREX1 PRSS21 PRSS57 ZFHX4 ZNF623

Column: EMS181817-supplement-Supplemenatry_tables.pdf-353-SERPINF1
Genes (21): AGAP6 C9orf153 CCDC149 CD52 CFAP119 DIPK1B DNAH17 GTF2E1 MINDY4 MS4A2 MTTP NECAB3 NPM2 RASSF8 RIBC1 SLC15A2 SLC25A35 SLC44A5 TMEM156 TPSG1 TUBGCP6

Column: EMS181817-supplement-Supplemenatry_tables.pdf-354-HIST1H2BO
Genes (23): ACTMAP ANKRD33B ARMCX6 CCDC82 CPA2 FAM107A GOSR1 GUCY1A2 HSPA6 IBA57 JUN KLC2 KRABD4 OGN RIN1 ROBO3 TGM4 THAP2 TP73 ZG16 ZNF14 ZNF445 ZNF487

Column: EMS181817-supplement-Supplemenatry_tables.pdf-355-SCOC_AS1
Genes (21): APOL3 ATRN BARX1 CD36 CLSTN2 CSDE1 DPF2 ENPEP FBXL4 LPCAT1 METTL16 NUDT13 PON3 RABL3 RCOR3 RGS19 SEMA4C SLC17A9 TMEM68 UBE3B ZFTA

Column: EMS181817-supplement-Supplemenatry_tables.pdf-356-CTDSPL2
Genes (23): ALMS1 BAALC CDK2AP1 CIAO3 CRMP1 DAGLA DHRS12 DUSP15 ESM1 GNG2 MADCAM1 MORN3 NRROS PDPK1 PIGM ROBO2 SLC12A9 SLC22A17 SLC38A9 STK36 TRIM14 WAPL ZNF649

Column: EMS181817-supplement-Supplemenatry_tables.pdf-357-APBA2
Genes (21): ATG16L2 BKGD CEND1 CMKLR1 COMP DZIP1 F5 FCGBP FTO GCK GFRA1 GGACT IGHMBP2 PCDHB2 PPP2R3C PSMD10 SERPINB6 SH3YL1 SNRNP27 SPMAP1 ZMYM3

Column: EMS181817-supplement-Supplemenatry_tables.pdf-358-INTS5
Genes (25): BCL11B C10orf67 CARD9 CCL15 CTSK EPHB4 FBP2 GNG13 GTF3C1 KDM4A KLHDC7B KLHL42 MAPK15 OSM POLR3GL PRKG1 SERPINA4 SMN2 SOX17 TEKT5 TG WBP1 XPOT ZNF263 ZNF586

Column: EMS181817-supplement-Supplemenatry_tables.pdf-359-PKP4
Genes (21): ACSL1 CALY CHKB CHN1 CIB4 CTDSPL CXCL3 FYB1 GPR83 GRAP HOXD13 KCNV1 PLA2G4F PTAR1 SERPINF2 SH3GL2 STUM SYCP2 VAV1 VIPAS39 ZNF182

Column: EMS181817-supplement-Supplemenatry_tables.pdf-360-PCAT2
Genes (18): ALDH6A1 ARSG CABP7 CAPN9 CLCN2 ERLIN2 FBXO7 FIGN GLOD5 GPAM MB PCDHB12 SLCO5A1 THSD1 TMX3 UBLCP1 UCP3 ZFYVE21

Column: EMS181817-supplement-Supplemenatry_tables.pdf-361-RP11_211N8
Genes (25): AMIGO1 AP3D1 BTN1A1 C1QTNF3 CALHM3 CEP135 COX7A1 DCN DKK3 EIF3CL ERMAP HOMER2 HUWE1 KLHL6 PAF1 PLPP3 PON1 PXDN RIC8A RNF182 SLC16A12 TAF4B TMEM25 TMEM31 ULK2

Column: EMS181817-supplement-Supplemenatry_tables.pdf-362-RP13_942N8
Genes (20): ABHD18 ACOXL ADGRA2 AP1M1 ARAP3 ERICH3 ESRRG GALE GPC4 GPLD1 GPX8 IKBIP JRKL PANK1 PDP2 PEX5L PPP2R3B RBM12 SMIM12 ZNF460

Column: EMS181817-supplement-Supplemenatry_tables.pdf-363-NBPF3
Genes (24): ACTR1A ANGPTL5 ARFRP1 ASCL1 CACNA1A CENPC FAM161B FGF20 FGR HAPLN1 HOXD4 HRAS IFNL1 IPO7 LIMS1 PPP1R10 QPCTL SIRPB1 SLC25A40 SOX12 SVIP UBXN1 UGT2B10 ZSCAN9

Column: EMS181817-supplement-Supplemenatry_tables.pdf-364-YTHDC2
Genes (23): CACNA1D DNMT3A F8 GADD45A GNAO1 IL16 ING1 ITGBL1 KLRB1 KLRG1 MCRIP1 MMRN1 MSANTD2 NCOA7 PGAM2 RINL SETD1A SLC36A4 STIMATE TMEM132C TNFSF13 TOM1L1 ZNF658

Column: EMS181817-supplement-Supplemenatry_tables.pdf-365-Z83844_1
Genes (23): ATP6V1E2 AUH AZIN1 BRICD5 DERL1 DHRS11 FAM174B FGF9 FZD9 GRK7 IGDCC3 IL10 ITPRID1 MEGF9 PELI3 PPP4R3B RCE1 SDK2 SRCIN1 TBC1D19 TLE3 USP22 WFIKKN1

Column: EMS181817-supplement-Supplemenatry_tables.pdf-366-MIXL1
Genes (18): ASNS BBS9 CLASRP CRADD DTX3 ESPNL ESYT1 FAM228B IWS1 KCNJ8 KCNN1 LRIT3 NCDN PCOLCE RGL4 STK11IP TCTA VPREB3

Column: EMS181817-supplement-Supplemenatry_tables.pdf-367-GPATCH3
Genes (24): CCT6B EPS15L1 FKBP15 GPANK1 HELB IFI30 JPH4 LRRC27 LYPD6 MED25 MLH3 PCBP3 PDCD10 PIGH POTEC SLC2A2 SLC43A2 SPEF1 TBKBP1 TTC39C WDR72 ZNF772 ZNF850 ZZZ3

Column: EMS181817-supplement-Supplemenatry_tables.pdf-368-RP11_306I1
Genes (26): ADPRH BCO2 CCL19 CFAP210 CSTA CXCL2 GLB1L3 GNA14 GSTCD HMG20A KPNA6 LILRB3 LYPLA2 MATN2 MMP11 MTRR MYADML2 PEX16 PRR5 RAB28 SMC5 SMYD1 SRP54 TMEM116 TMEM35A TRAPPC13

Column: EMS181817-supplement-Supplemenatry_tables.pdf-369-EDARADD
Genes (20): AP1S2 AP4S1 ASIC2 CGA COL8A2 CSF3 DMPK GDPD5 IL37 LCN8 PLIN1 SLITRK5 SRRD TAF12 UBE4B VPS54 ZCCHC8 ZNF251 ZNF283 ZNF546

Column: EMS181817-supplement-Supplemenatry_tables.pdf-370-BNC2
Genes (21): ALG12 CD53 EGFL8 EYA2 F10 GPSM3 GRPEL2 H2AC16 HAUS3 IL7 KATNAL2 LGALS7 PI4KB PUS10 RAP2A RAPGEF4 RBM11 RTN3 SYMPK TRAF7 ZHX3

Column: EMS181817-supplement-Supplemenatry_tables.pdf-371-PCK1
Genes (20): ALOX5AP AOC2 ARL6IP1 BLOC1S6 CCDC142 CD3D CEP112 ETNK1 FDX1 FYB2 ING2 KLHL18 KLHL35 MEIOC MS4A7 MYH10 PTGDR2 SBDS SFT2D2 ZNF773

Column: EMS181817-supplement-Supplemenatry_tables.pdf-372-SS18
Genes (21): AGR2 ARPIN ATP1A3 BMP5 C14orf132 CALHM2 CCNJL CEP128 EMB FAM50B FGD3 GFPT2 H2AC11 LYPD8 MRC1 NR2F1 PCDHGA6 RRAGB SLAMF1 SLC25A1 VTI1B

Column: EMS181817-supplement-Supplemenatry_tables.pdf-373-PDE3B
Genes (20): ATP8A2 CDH24 CDK10 CFAP95 CHST10 CYP2E1 EPOR HAGH LIPE LRRN3 MAPK4 MAPKAP1 MIMS1 OVOL2 PRKAB1 SERP2 UNC119 YBEY ZNF280D ZNF383

Column: EMS181817-supplement-Supplemenatry_tables.pdf-374-TWIST1
Genes (22): ACRBP BORCS5 CDC20B CNIH3 CRYBB2 CYB5D1 DNAI3 FNTB H2BC15 HSD17B13 HTR2A INTS3 NXPH3 PITPNB SHTN1 SIRT4 SLC23A1 TBX18 TLR1 TSACC ZNF551 ZNF648

Column: EMS181817-supplement-Supplemenatry_tables.pdf-375-SAMD15
Genes (19): CPA5 CRB2 CST4 CYB5R4 DACT3 EFR3B FMOD GAS7 HCK HOXA5 JUNB KCNMB2 ROGDI SLC22A2 SOX15 SPATA6 TFIP11 UHRF2 ZCCHC3

Column: EMS181817-supplement-Supplemenatry_tables.pdf-376-C12orf56
Genes (25): AHSG ALG9 ARMCX5 C1orf87 CAPN13 CFAP157 DUSP26 EGR1 FGL1 GRIK4 GSR KIF26A MYO10 PLEKHG4 PRDM13 RAB7A RCAN2 SLC29A2 SLC35E3 SLC38A4 STT3B VAC14 VPS36 ZNF416 ZNF84

Column: EMS181817-supplement-Supplemenatry_tables.pdf-377-LINC00959
Genes (20): BRD3 C11orf98 CADM4 EXOC2 GJA3 GNB3 GSAP HPN HPS3 IL7R NHLRC3 POU6F1 PPP1R37 RBBP5 RRAGA SIDT1 SKIDA1 TRIM24 UROC1 WDFY2

Column: EMS181817-supplement-Supplemenatry_tables.pdf-378-SFRP2
Genes (28): ABCA12 ARRB1 BECN1 CLPS CRISPLD2 FPGT FZD4 GNG7 LRRC36 MAT2B MORF4L1 MRI1 NSF PRR4 PRRC2C PRUNE2 RAB39B RBM18 RERG RETNLB TCEAL3 TNS4 UGDH ZBTB10 ZC3H10 ZNF133 ZNF880 ZSCAN32

Column: EMS181817-supplement-Supplemenatry_tables.pdf-379-UBOX5
Genes (17): ACR AQP9 CHP2 DYNLT1 KDELR2 KIF5C MIPOL1 MYNN PARS2 PLCXD3 PPIL6 PTH2 PYGO2 RFWD3 STX6 TMEM17 UIMC1

Column: EMS181817-supplement-Supplemenatry_tables.pdf-380-CTD_2659N1
Genes (24): ACTR3C ACTRT3 AMDHD1 ARSB BTNL9 CDKN2D DBNDD2 DCHS1 DZIP1L E2F5 FDXACB1 GJA1 KLHL15 LZIC NSMCE3 NUP214 PRICKLE4 PYGL RFX3 SETSIP USHBP1 WASF1 ZNF566 ZNF766

Column: EMS181817-supplement-Supplemenatry_tables.pdf-381-RP11_147L1
Genes (21): ABHD6 ACSF3 CD300C DDB2 ELF5 IRX2 LPAR6 NAA35 NIT1 ODAD4 P2RY11 PDE12 PEX39 PTCH1 RIPPLY3 STARD5 TMUB1 TNFSF4 USPL1 VSTM4 VWA8

Column: EMS181817-supplement-Supplemenatry_tables.pdf-382-TRIM16L
Genes (21): AOC3 CACTIN CALML4 CFAP45 DEF6 FBH1 GPRC5B GSC H2AC12 ICE1 KCNH6 KIF2A KLHDC10 LRRC31 LRRC37A2 MATR3 MCM9 PRKCQ PTCHD1 SEMA6C ZNF202

Column: EMS181817-supplement-Supplemenatry_tables.pdf-383-ITLN1
Genes (25): CSPG5 CYRIA DLX6 EEF1G EHHADH EML1 FAN1 FLOT2 FSCN3 GATC H3C3 HERC2 PDE1B PNMA6A PRPF18 RDH12 S1PR2 SAMD11 SH3BP1 SHISA6 SLC30A3 SLC30A4 SYN3 TBCCD1 ZNF717

Column: EMS181817-supplement-Supplemenatry_tables.pdf-384-FKBP1C
Genes (20): ADCY3 ADGRL4 BCAT1 C1QB C1orf74 CAMK1D CCDC106 CIBAR2 EIF4ENIF1 LZTS2 MAEL MBTD1 NR2C1 ROM1 SLC4A10 SULT1A4 TCAF1 TMOD4 VSIG8 ZSCAN26

Column: EMS181817-supplement-Supplemenatry_tables.pdf-385-SPTSSB
Genes (22): APOD CDK20 CFAP73 CIMAP1D CNIH2 ELMOD3 FUBP3 HSF2BP HTR3E LRRIQ4 MAP10 MME NEK11 NTNG2 PRKD3 RABEP1 RASL11B TAS2R14 TCF7 YME1L1 ZBTB9 ZNF100

Column: EMS181817-supplement-Supplemenatry_tables.pdf-386-TCF7L1
Genes (19): BOLA2 FBRSL1 FOXRED2 GHRH H2BC14 HOXD3 INMT JADE1 PIGP SGSM3 SPTSSA SUSD4 TGIF2 THADA TMEM150C UGT2B4 XPO4 ZC3H7A ZNF439

Column: EMS181817-supplement-Supplemenatry_tables.pdf-387-CRCP
Genes (22): CHRM3 DENND4B DNAJB1 DNAJC14 DNAL4 DYNC1I1 EPHX1 KIF3A KRABD1 MITF MMP17 NUB1 PDCD4 PIK3R6 PTGDR REP15 SPACA3 TAFA3 UCK1 UPRT ZNF16 ZNF30

Column: EMS181817-supplement-Supplemenatry_tables.pdf-388-TRPA1
Genes (19): ADAMTS4 ADORA3 APOC2 ART5 ASB2 CRYBA2 EDC4 ETS2 FAR1 FRRS1L PELO RHOJ RIC8B RNF25 S100A12 SCARA3 SCN8A STAC2 ZNF736

Column: EMS181817-supplement-Supplemenatry_tables.pdf-389-RP11_77K12
Genes (21): ADAMTS12 ADGRF3 ALKBH8 B4GALT2 CCDC171 DOLPP1 EIF4G2 GLT8D2 HBE1 HUS1 LY6G5C MAP2K6 MIS12 MORC2 MT2A POMGNT1 PREPL SLF2 SMO TSHZ3 ZIC2

Column: EMS181817-supplement-Supplemenatry_tables.pdf-390-SRGAP2
Genes (21): C4A CABLES2 CNOT1 DGKD DYSF EML4 KIF27 LRRIQ1 MT1E NEUROD2 NRL PCDHGC3 POMZP3 PROS1 TATDN2 TIGD4 TM2D3 TMEM121 TNFSF11 TRAF3IP3 ZNF696

Column: EMS181817-supplement-Supplemenatry_tables.pdf-391-GATA3
Genes (21): AGBL3 AQP5 ARX C4orf36 CD244 CRYZL1 DEFA5 ELMOD2 FCGR2B HPS4 OTOA OVCH2 RAB34 SCG5 SCUBE3 SYNGR2 TMEM178B ZNF300 ZNF337 ZNF397 ZNF544

Column: EMS181817-supplement-Supplemenatry_tables.pdf-392-PPM1F
Genes (19): ADAMTS17 B9D2 CRELD2 CYB5R2 GOLGA8R GPR84 HSD3B7 MARVELD1 PHETA2 PLA2G4A PRELP RHBDL3 SETDB1 SLC19A3 STX17 TBK1 USP28 WDCP ZAP70

Column: EMS181817-supplement-Supplemenatry_tables.pdf-393-LINC01094
Genes (24): CRTAM ERC2 GPR18 GPR37 GPR55 H2BC11 HIPK2 IL11RA KCNMA1 LIMD2 NDE1 NPC1L1 PAGR1 PCDH11X RAD52 RASGRF1 ROR1 SLC39A4 STRA6 TGFBRAP1 TRAPPC5 ZFHX2 ZKSCAN3 ZNF142

Column: EMS181817-supplement-Supplemenatry_tables.pdf-394-ARHGEF26
Genes (23): ABCB10 AFF2 ASAH2B C15orf40 CCDC61 DCAF17 DDAH1 FAM32A FRZB GPR19 KIF19 MDP1 MEPCE MMD PPP2R1B PPP2R5E SCAMP5 SETD2 SFMBT1 SLC4A7 TMED4 UCHL1 ZNF257

Column: EMS181817-supplement-Supplemenatry_tables.pdf-395-MIOS
Genes (21): CLUL1 COL15A1 CXXC4 GFAP GMPPB HPX ITGAX KIAA1755 KRABD2 LMNTD1 METTL6 MNDA MYO15A MYT1 NUDT12 PABPC3 PYROXD2 SETBP1 SLC16A7 SYNC YLPM1

Column: EMS181817-supplement-Supplemenatry_tables.pdf-396-GLB1
Genes (19): ADGRE1 ADM5 ANGEL2 APLF CELF3 CLN3 DDO DPT DRD2 GRIN1 KCTD18 KDR MOCOS PAPSS2 PHTF1 PINLYP SARNP SF3A1 SH2B2

Column: EMS181817-supplement-Supplemenatry_tables.pdf-397-SIX3_AS1
Genes (23): B3GNT4 C6orf163 CCDC102B CCDC121 DHFR2 DYNLT5 EIF5A2 HELQ IGBP1 MAGI2 MYT1L NCOR2 PCDHGB4 PCYT1B PIP4K2B PTX3 SERHL2 SLC9B2 TMEM63A TPH1 UNK ZNF146 ZNF385A

Column: EMS181817-supplement-Supplemenatry_tables.pdf-398-URAD
Genes (24): ALOX15 ANXA4 BCL7B CCDC3 CSRNP3 CYP20A1 DCTN6 FITM1 FJX1 GIT1 GPR15LG HOXB13 INTU LDLRAD4 ME3 MTFR1L MYH7B SHISA9 SIGIRR SRPK3 TAS1R3 UBXN7 ZCCHC18 ZNF180

Column: EMS181817-supplement-Supplemenatry_tables.pdf-399-CTC_492K19
Genes (22): AP3B1 ATP8B4 CHST14 FLYWCH2 LRP6 MLLT6 OTULIN PALB2 PIM2 PLAGL1 RBPJ RCBTB1 SDR42E1 SLN SMIM19 SPN STX1B TAF1C TIA1 TIGD5 TVP23A WDR19

Column: EMS181817-supplement-Supplemenatry_tables.pdf-400-RFPL4B
Genes (22): AGMO APOM C16orf54 CCL24 DCAF6 FAM131B HMGCS2 ISG20L2 LRRC7 MYPOP NSMAF OPRD1 PCNT PXK SOAT1 SP140 TCFL5 TMT1A TSPYL4 WNK4 ZNF260 ZNF442

Column: EMS181817-supplement-Supplemenatry_tables.pdf-401-HSF1
Genes (24): AQR AURKC CHGA CSTL1 CYSLTR1 FAM111A FAM151B HTRA1 KLK4 L3MBTL4 LETMD1 MILR1 MYEF2 OCA2 OVGP1 SIMC1 SLC30A6 TMEM123 TMEM60 TMEM72 ZGLP1 ZNF587B ZNF79 ZSCAN31

Column: EMS181817-supplement-Supplemenatry_tables.pdf-402-DFNB59
Genes (24): ARSK BTG2 C11orf65 CBFA2T3 CBLN1 DDX31 LAPTM4A MARCHF7 MEX3B NCOA5 NEFL NPPC P2RX6 PAX6 PEBP4 PGRMC2 PRKAR2B SH3RF3 SLC18A1 SLC38A11 SYNM ZNF521 ZNF530 ZXDA

Column: EMS181817-supplement-Supplemenatry_tables.pdf-403-RP11_307C1
Genes (24): ARL6 ASAH2 ATXN3 CAMKV COL24A1 DCAF4L1 DEPDC7 H1-10 HOXA6 ISL2 ITGB3 KLHDC8B NOTUM PRAF2 RAB26 SIAE SIX1 SLC45A1 SSR1 SUGP2 TSR3 TXLNB WDR24 ZNF177

Column: EMS181817-supplement-Supplemenatry_tables.pdf-404-RP11_173P1
Genes (24): BLOC1S1 C2CD4A CA7 CALD1 CCDC174 CHERP DIABLO FGF17 GID4 IQCH KIAA1328 NGLY1 NUP98 OTUD6A P3H3 PDGFRL RASD2 RBBP8NL RBM39 SLC16A10 SLC35D3 ZBTB8A ZNF254 ZNF665

Column: EMS181817-supplement-Supplemenatry_tables.pdf-405-SGCE
Genes (24): ANKH C16orf86 CHMP1A ETV5 FBXO41 HVCN1 ICA1L INHBE IQCE KCTD12 MRC2 OGDHL OSCAR RMP64 SCRIB SERINC4 STK31 SULT4A1 SYTL3 TLX1 TOX2 USP16 VWA3A WDR55

Column: EMS181817-supplement-Supplemenatry_tables.pdf-406-RP11_126O1
Genes (17): ADAT1 CIROZ CTSF DOP1A FNDC4 GRIP2 KLK2 NEK8 P2RX5 PGGT1B POU2AF3 REG3G SMARCC2 THBS4 TOX ZFP14 ZNF443

Column: EMS181817-supplement-Supplemenatry_tables.pdf-407-STARD9
Genes (19): ANKRD17 ASL CLN5 CNPY1 DNAJC18 ENPP2 EPM2A ETHE1 FHOD3 GTF2F1 H2BC12 NTS RAB11FIP3 SAMD14 SLC25A20 SLC38A3 TUBB1 ZNF184 ZNF211

Column: EMS181817-supplement-Supplemenatry_tables.pdf-408-SACM1L
Genes (25): APCDD1 BICD1 C19orf44 CCDC71 CMC4 COQ10A DMAC2L DNALI1 ELOVL5 GALNT16 IFITM1 IRF2BPL LENG1 LSM11 MS4A4A NPAT PAM16 PRR19 PTPA SLC18A2 SMYD4 STXBP4 TANGO6 ZFTRAF1 ZNF709

Column: EMS181817-supplement-Supplemenatry_tables.pdf-409-DEPDC4
Genes (24): ABHD1 CD99L2 CRACR2A CRTC1 FOS GRIN2C H4C1 IDNK IFT80 INPP5B KPNA5 MAN2A2 NME5 NOS3 PGK1 PRRT3 SAXO2 SEC22A STXBP1 TEX12 TRAPPC2 ULK4 ZBED1 ZNF853

Column: EMS181817-supplement-Supplemenatry_tables.pdf-410-RP11_320M
Genes (20): BBS1 CIART GRB14 H2AC14 MATN1 MED7 MSH4 MYRIP NLRP11 PCSK9 PDX1 PTGER2 SAMD10 SBK1 SPMIP5 SPTBN2 SYT11 TMEM267 ZKSCAN2 ZNF613

Column: EMS181817-supplement-Supplemenatry_tables.pdf-411-RASSF10
Genes (21): C11orf71 CCL11 CD70 CILK1 CLDND2 CYP2B6 DMRT2 FBXO36 FKTN HSPA1B IRAG2 MED9 NXF1 RAB3D ROBO1 SPATA7 TMEM141 WRNIP1 ZNF415 ZNF490 ZNF519

Column: EMS181817-supplement-Supplemenatry_tables.pdf-412-SLC7A4
Genes (23): ADAM15 ARHGAP19 C16orf95 CCDC74B CFL2 DMD EXOG GLDC GPC2 H4C16 H4C2 MPP2 MYOM2 NELFB NSUN7 PCCA RBM34 SERF2 TGM3 TMEM62 TRMT9B UGT2B15 ZNF747

Column: EMS181817-supplement-Supplemenatry_tables.pdf-413-LINC00114
Genes (27): ABCF3 ANKRD36 APOE ATP6V0B BCL7A CDHR3 DCAF15 DDX5 FAM76B FRS3 GRTP1 LONP1 NMUR1 RND2 SCGN SMIM10 SPATA24 SPPL2B SRD5A1 STEAP1 TMEM203 TRIM46 USB1 ZNF124 ZNF589 ZNF711 ZNF77

Column: EMS181817-supplement-Supplemenatry_tables.pdf-414-TSPO
Genes (20): ACTL10 BTBD17 CEP290 CNNM3 DDHD2 FGF8 GPR137C GTF2H4 HSPA1A KCNE4 NEMP2 NEXN NXT2 OVOL3 PHC1 POMC TMEM67 TOGARAM1 TTC4 ZFY

Column: EMS181817-supplement-Supplemenatry_tables.pdf-415-CDPF1
Genes (26): ADAM22 ANGEL1 APPBP2 ATR CEP68 DTWD2 FAM13C GPT2 ICOS IFT27 INTS9 KCTD15 MED6 NUP58 PABIR2 PDIK1L PHIP PLA2G7 POMGNT2 RABGGTA RPRD2 SNX20 SV2A TNN TSGA10 VWA5B2

Column: EMS181817-supplement-Supplemenatry_tables.pdf-416-C6orf52
Genes (28): ACOT8 AK7 ARFIP1 BOC C6orf120 CCDC60 DENND11 ELAPOR2 GTF3C2 HARS2 ISL1 JAKMIP1 JAM2 MAP3K12 NUDT16 ODR4 PAPSS1 PGAP1 RCN3 RHPN1 SEPTIN3 SLC48A1 SRSF12 TLK1 TMEM208 TRAT1 UBE2L6 ZNF287

Column: EMS181817-supplement-Supplemenatry_tables.pdf-417-FAM213A
Genes (19): ATP10D C11orf21 FEZF1 GIMAP7 HDGFL3 LARP4 LYG2 PEX1 PTCHD4 RO60 RSPH14 SYAP1 TMEM210 TRIM73 ZBTB24 ZNF329 ZNF583 ZNF594 ZNF595

Column: EMS181817-supplement-Supplemenatry_tables.pdf-418-AC104820_2
Genes (23): AKR1C2 B3GALNT1 CASS4 CDK12 CHD7 CPLX2 ERP44 EYA1 FGFBP2 GP2 HAMP HGFAC KSR2 LY6H MLLT11 PRR14 RAB1A RABEP2 RTN1 SCT TBPL1 TRIM72 VPS52

Column: EMS181817-supplement-Supplemenatry_tables.pdf-419-UBQLN4
Genes (21): ADH1A AMER1 ASGR1 CHUK COL13A1 COPS2 CRIP3 FAM110A FANCM IQCK KLK15 PDIA5 POU2AF1 RBL1 RCBTB2 ST8SIA1 SYCE2 TADA1 TMEM168 TRIL ZSWIM7

Column: EMS181817-supplement-Supplemenatry_tables.pdf-420-RP11_717F1
Genes (23): CMTM4 CPS1 GMPPA GZF1 ING4 KCNC2 KIAA2012 MAOA MBLAC2 MOAP1 OLFML3 PCF11 PECR PRSS56 SERPIND1 SF1 TRMT10A UBXN2B ZDHHC23 ZNF497 ZNF596 ZNF786 ZSCAN18

Column: EMS181817-supplement-Supplemenatry_tables.pdf-421-CACNA2D2
Genes (23): AAMDC ADAMTSL2 AKR1C3 ANKS6 ARHGEF40 ATG5 B3GALT2 C1orf105 CAPZB CD83 CDK5R1 DPP10 GRK2 HAGHL HARBI1 HOXA1 NEK10 REV3L RRN3 SH2D6 TMEM182 TRABD2B ZNF324B

Column: EMS181817-supplement-Supplemenatry_tables.pdf-422-IGF1
Genes (26): ACP3 COL27A1 CUL5 DYM FKBP8 FUT7 GNB2 ISYNA1 KIF24 LRRC10B LRRC43 MBIP MINPP1 NECTIN1 NKD1 NOP53 RAB9B RFX5 SDCCAG8 SH2B1 SNORC TAF2 TBL2 TDRD5 TSPEAR TWIST2

Column: EMS181817-supplement-Supplemenatry_tables.pdf-423-RP11_467D6
Genes (26): AKAP8 AP4M1 APOA1 BCKDK CALCA CH25H CYP27B1 CYP39A1 DND1 DOLK EID2 ENKD1 FCRL3 FREM2 GPHRB HOMER1 IDI1 KANSL2 LRIG1 LRRC73 SFSWAP SOCS2 STARD13 WDSUB1 ZGRF1 ZNF419

Column: EMS181817-supplement-Supplemenatry_tables.pdf-424-S100A9
Genes (23): ADH1C ANKEF1 C18orf21 C3orf38 CD79B CLBA1 COL9A1 ELK1 ENO4 GNG8 INTS15 PCTP PTK7 SCYL1 SLC25A47 SLX9 TH THAP3 TIAM1 TLCD3A URB1 UTP25 ZNF197

Column: EMS181817-supplement-Supplemenatry_tables.pdf-425-NRXN3
Genes (26): C19orf81 CCND3 CTBP2 CYTIP EIF1B FPR2 FZD3 GID8 HTRA3 IFITM2 KCNA7 MGA MLYCD MSH3 NETO2 NKAPD1 NSD3 P4HB PGBD1 POFUT3 RNF114 SERPINA10 TFCP2 TXNDC15 WHR1 ZNF740

Column: EMS181817-supplement-Supplemenatry_tables.pdf-426-SMIM13
Genes (20): BAZ1A BCKDHB BEST3 CCL17 KL LMLN MTARC2 NAALADL1 NAGPA PDE1A PTPRC RAP1GAP SIRT3 SIX2 SLU7 SVOP TYRP1 UBE2QL1 WDR25 ZNF626

Column: EMS181817-supplement-Supplemenatry_tables.pdf-427-IDE
Genes (22): ADGRG1 CCDC102A CTR9 DACT2 DDX42 DGKZ DIRAS3 DLX3 EEF1AKMT3 GATA4 GFOD2 HBA2 MFSD6L NEUROG3 PIGC PRPF39 SH3BGR SMAD5 SMDT1 TEX29 ZFP1 ZNF420

Column: EMS181817-supplement-Supplemenatry_tables.pdf-428-METTL14
Genes (26): ACSL4 AFG2A ATOH8 AUP1 BCKDHA BCL6B CTTNBP2 CWF19L2 EMID1 HNF1A HOXB6 KLHDC9 KLHL7 LAMP1 LDLRAD3 MACROD2 PDZRN3 PTGES3L RBP7 SLC38A6 SMARCAL1 VPS33A VRK2 XAB2 ZFAND4 ZNF891

Column: EMS181817-supplement-Supplemenatry_tables.pdf-429-NQO2
Genes (19): ACOT4 ADAMTS14 APOL4 CCDC40 CDK7 CFAP418 CNDP1 DSCAML1 EIF2S3B ENHO HEATR6 HTR1F MARCHF9 NAT9 NUPR1 SMAD6 TYW2 WIPF1 ZNF107

Column: EMS181817-supplement-Supplemenatry_tables.pdf-430-NAA25
Genes (26): ABRAXAS2 ADGRL1 ALDH5A1 ARGLU1 CEP164 CGAS CHL1 CLDN10 CLEC11A CPOX FBXO15 KCNJ11 KIRREL3 KLHL32 LRRC2 NEURL1 NOP10 NUCB1 PCDH8 PCSK1 PIGBOS1 PRUNE1 RADX ST7 ZBTB3 ZNRF3

Column: EMS181817-supplement-Supplemenatry_tables.pdf-431-ACTG1
Genes (25): ANK2 ARHGAP9 ARID4A ATG10 CEPT1 CYBA DACH1 DDTL DNAJB5 FBLN1 GDPD1 LOXL1 NUP153 OSCP1 PPFIBP2 REM2 SLC2A4 SMOC1 SPMAP2 TEAD2 TEPSIN TMEM80 ZFP69 ZNF391 ZNF473

Column: EMS181817-supplement-Supplemenatry_tables.pdf-432-WNT3
Genes (24): ACO2 AEBP2 AGBL4 AGL ARMCX1 CDADC1 CEP19 ERICH5 FBF1 GEMIN4 GTF3C4 GTPBP10 IER2 IRF2BP1 JPH1 MTA3 PANO1 PRICKLE3 PRR9 PTBP2 SLC27A4 SLC52A2 SYF2 TSSC4

Column: EMS181817-supplement-Supplemenatry_tables.pdf-433-DENND1C
Genes (20): CA5A DUSP28 EFEMP1 ELP1 EMSY ENAH GLIPR2 LAMTOR5 LRRIQ3 MAP6D1 PCDHA10 PLA2G4D RASSF1 RGS1 SELENOF TMLHE UBE2M ZNF141 ZNF37A ZNF662

Column: EMS181817-supplement-Supplemenatry_tables.pdf-434-NME3
Genes (22): AKAP14 ATOH7 CACNA1H CCDC117 CHD6 CNOT6 FHDC1 GCLM OAZ1 PTPRN PTPRN2 RAB42 RGS14 TARS1 TBP TCTN3 TIGAR ZFP30 ZNF280B ZNF45 ZNF491 ZNF668

Column: EMS181817-supplement-Supplemenatry_tables.pdf-435-SLC10A5
Genes (20): ATP13A1 BPGM CD8B CDH23 CDK6 DUSP19 EXOSC6 FHL3 IL2 MCOLN3 POLG2 POU2AF2 PPCDC RASAL3 RUMY1 SULT2A1 SYNGR4 TEX101 UBE2K WTAP

Column: EMS181817-supplement-Supplemenatry_tables.pdf-436-SNCAIP
Genes (24): ADNP ATAT1 CD302 CKM DBNL DCLK2 ELOA EXO5 FSD1 HIGD2A HOXD8 KBTBD12 LSM14B NAT2 NR0B2 NT5M OXNAD1 SLC35H1 TBX10 UBE2D4 YAF2 ZCCHC12 ZCCHC7 ZNF280C

Column: EMS181817-supplement-Supplemenatry_tables.pdf-437-RP11_98I9_4
Genes (25): ACSM3 ACTA1 AMH ANKRD30B ARHGAP45 BBS5 BTK C2orf69 CIMAP3 CYP27A1 FUCA2 IZUMO2 KCNK12 KLF1 NELFA SCAF11 SLC27A3 SLC8A1 STAMBP SUOX THRA TNPO1 ZMYND19 ZNF214 ZNF805

Column: EMS181817-supplement-Supplemenatry_tables.pdf-438-LRRC14
Genes (26): C5orf63 CCNO CFTR COQ8B CWH43 DALRD3 DPY19L4 FAM178B FOXS1 GAD1 GHDC GNPDA1 IFFO1 ITGA10 KBTBD7 NCF4 OSBPL6 PTCH2 PTPN4 SCFD1 SETD4 SETDB2 SLC39A10 TTLL7 XPNPEP3 ZNF280A

Column: EMS181817-supplement-Supplemenatry_tables.pdf-439-FANCE
Genes (29): ATG4B ATP11C CEP162 CFAP20DC CHMP7 DNAJC5B FARP1 G2E3 HLF HOXC10 ITGA7 KCTD17 LCP2 LIN52 MAP4K2 MTSS2 MYCBP2 RAB20 RILPL2 RIMBP2 RNF32 SLC41A1 SPIB TASOR2 TPM1 U2AF1 VTA1 ZNF501 ZNF684

Column: EMS181817-supplement-Supplemenatry_tables.pdf-440-CLCNKB
Genes (26): AGGF1 ARPC1A ATF7 ATXN7L3B BACC1 BAG1 BDH1 CIB2 CIMIP2C CXCR4 DIS3L2 DNAJC22 ECD GSTA1 HOXB8 MFN1 PCK2 PKN3 PPP4R2 PSTK SHKBP1 SLC43A3 STAMBPL1 TNFSF13B TTC19 UBA3

Column: EMS181817-supplement-Supplemenatry_tables.pdf-441-BPTF
Genes (25): C19orf73 CLPX DHCR24 E2F6 ECHDC3 EVL FAM221A FLI1 H2AC25 INKA1 KIF25 LKAAEAR1 NINL PCYT2 PKIG PPIL2 PROX1 PTPN20 SFXN5 SIGLEC9 TIPE3 TMEM89 ZBTB2 ZMAT5 ZNF813

Column: EMS181817-supplement-Supplemenatry_tables.pdf-442-DDN
Genes (24): AFG1L AIF1L ALDH18A1 ANXA13 BTBD8 C1D CHSY1 DEFA6 DLST DNAJC21 GNL1 HEPACAM2 LZTS1 MED10 MTIF3 P3H4 PTPN11 RAB23 SETD3 SP5 SPIN4 SPRTN TNFAIP6 TYW1B

Column: EMS181817-supplement-Supplemenatry_tables.pdf-443-RAB27A
Genes (27): ABCC6 AMACR APBB1IP ASCC3 ASPN ATP6V1B2 CCDC134 CFAP90 CMAS DOK7 GSTK1 HS3ST3B1 KCNIP3 LIPT2 LRRC24 MOXD1 MYCN PAWR PEX6 PLAAT1 PSMD5 SEMA3G SLC25A46 SLC2A5 SLC9B1 SMCO4 ZNF527

Column: EMS181817-supplement-Supplemenatry_tables.pdf-444-CABYR
Genes (28): ADCY1 AP3M1 ATM C20orf144 CACHD1 CTSH CXCR6 DEXI FBXO45 GATD3 HOXB5 IFT54 IFT88 KCNJ3 MRAS NRTN PDS5A PMM2 PPP1R35 PPP2R5C PTPRS RANBP2 SDHAF4 SERPINA11 SLC35D4 TYRO3 ZKSCAN8 ZNF507

Column: EMS181817-supplement-Supplemenatry_tables.pdf-445-RP11_835E1
Genes (21): ATOH1 BLVRA CD28 CSTF2T EIF2AK2 FADD GPKOW GRAP2 HEXIM2 IQCC ITGA9 ORM2 PRRC2A RPN1 STEEP1 SUPT3H TDG TRMT2B UBA1 USP45 VPS26B

Column: EMS181817-supplement-Supplemenatry_tables.pdf-446-CTD_3025N2
Genes (21): AGXT C18orf54 C1QC CCL25 CD37 CNTROB HIP1 HSPA2 LCK LYRM1 MED31 NEMP1 OSBPL9 PDCL PSMA6 S100A1 TMEM131L TPGS1 TSPYL1 VPS26C ZNF219

Column: EMS181817-supplement-Supplemenatry_tables.pdf-447-PRKAG2_AS1
Genes (27): ANKRD18B ARC CD2 CEP250 CEP89 CERS4 CIZ1 CPSF4L DHX16 DNAAF4 DVL2 ECEL1 ERCC3 GLYCTK HASPIN IL26 IPO8 LSAMP MED19 NCAM1 NOTCH4 PFN4 SLC16A11 SULT1A3 TBC1D16 TUBG2 ZNF584

Column: EMS181817-supplement-Supplemenatry_tables.pdf-448-RP11_20D14
Genes (22): C5orf24 CLP1 CMTR1 CNPY4 KIAA0825 KYAT1 LCMT2 LFNG MGST3 NTMT1 RAD17 RNF166 SMN1 TCEAL7 TCEANC2 TMED9 USP20 XPC XPNPEP1 ZDHHC12 ZNF346 ZNF569

Column: EMS181817-supplement-Supplemenatry_tables.pdf-449-FGFBP3
Genes (22): ABRACL ADAD2 B4GALNT4 BEND3 BLOC1S5 COCH DCLRE1B DUSP9 EEF1A1 ELMO1 FZD2 H1-3 HOXD9 LRRC69 NFRKB NR2F2 PIH1D2 TNPO3 TOR1A TRIP6 TSPAN13 VASH2

Column: EMS181817-supplement-Supplemenatry_tables.pdf-450-bP_21264C1
Genes (29): C10orf88 CC2D1A CST1 EFCAB7 EPOP EXOC6 FASTKD1 FLVCR1 GDF9 GGCX GGNBP2 ICAM3 IFT25 MPG PCM1 PEX11G PGLS PHF10 PPM1D PYCARD RECK SERPINH1 SPEF2 TAL2 TMEM143 XPO6 ZFP69B ZNF681 ZNF780B

Column: EMS181817-supplement-Supplemenatry_tables.pdf-452-RP11_452K1
Genes (21): ACSS3 ALDH8A1 CNP DTNB FBXO17 GDF10 MAEA MT1A MTG1 NMNAT1 PARP16 PPP1R1A PPT2 SAFB2 SLC33A2 SMIM26 SNAP47 SYP TDRD3 TMEM222 TRAF2

Column: EMS181817-supplement-Supplemenatry_tables.pdf-453-RNF115
Genes (24): ACTR5 ANKRD34B ARHGDIB BMS1 CAPN7 CCZ1B DNAJC10 DPP7 DYNLT2 HMGCL IGFL4 LANCL1 LIN7A MAPDA NPW OLFM4 PCGF5 RLN1 RRM2 RRP8 SRRM5 TAS2R30 TDRP ZNF143

Column: EMS181817-supplement-Supplemenatry_tables.pdf-454-TMEM218
Genes (26): AMPD2 ANAPC16 ASB8 BSPRY C5 CCDC175 CEP72 DYNLL1 EPHX4 FAM133B GPR63 GRM8 HACL2 HEXB IGFLR1 LRP8 LRRC40 NRSN2 PKP2 PLBD1 RABL2A RHEX RHOV TMEM101 ZNF502 ZNF512

Column: EMS181817-supplement-Supplemenatry_tables.pdf-455-FSCN1
Genes (22): ARFGAP2 AXIN2 C1orf52 CNIH4 DCAF12 DMKN GRK1 KLHL13 MBD3 MCMDC2 NMU RBM45 RNF130 S100PBP STK38L TAF1B TLCD3B TMCO6 TMSB15B TOMM40L ZNF573 ZNF875

Column: EMS181817-supplement-Supplemenatry_tables.pdf-456-PIWIL1
Genes (24): ALG13 BAAT C14orf93 CCHCR1 CTCF DLL3 FERMT1 GTF2H2C H2BC13 IFT46 IMPACT KIF12 LEFTY1 MED11 MTERF4 NEUROG2 PEX19 POLE POLRMT ROMO1 SMPD2 ZC3H12B ZNF181 ZNF85

Column: EMS181817-supplement-Supplemenatry_tables.pdf-457-LINC01550
Genes (22): ARHGAP33 C10orf95 CCDC190 CCND2 CFAP184 DHX37 DPYSL3 FHIT GPN2 GPR85 IRAK1 ITFG2 KANK1 KCTD14 KDM2B MYH13 POLI SEC23IP SMAD1 TUT1 ZKSCAN5 ZNF446

Column: EMS181817-supplement-Supplemenatry_tables.pdf-458-TAF7L
Genes (24): BAHCC1 C19orf25 C2CD4D CFH COL2A1 CXCL13 DENND2D DNAH10 FAABTP IFT122 MED20 MT3 NINJ2 NSUN6 POU5F1B SAMD3 SIT1 SLC26A8 SPATA2 TEX2 TOR2A UBP1 VAV3 ZNF43

Column: EMS181817-supplement-Supplemenatry_tables.pdf-459-HIST1H3B
Genes (28): ANKRD13B APOC1 CCDC7 CD7 CDHR1 CLCC1 CSRP2 DHX40 FAM169A GPX7 IL17A INTS2 KLK12 LIAT1 LRRC74B NANOS3 OLFML2B PDIA4 PLCG1 PTPRD QSOX2 SGF29 SMIM7 SPRYD7 SUZ12 UGGT2 VIPR2 ZNF414

Column: EMS181817-supplement-Supplemenatry_tables.pdf-460-RP11_440D1
Genes (27): ANKDD1B AP3B2 C9orf43 CCL21 CLYBL CSPG4 DCAF16 DHX35 ERFE FAM43A IGFBP5 KREMEN1 MAP3K21 MAST1 MFAP1 NINJ1 OR2B6 PEG10 PIERCE1 POLR2B PTP4A3 SERPINI1 UBIAD1 VKORC1 WDR53 WDR83 ZNF444

Column: EMS181817-supplement-Supplemenatry_tables.pdf-461-MTMR2
Genes (29): ACY1 CTHRC1 DDX41 EMC1 GAS2 HEY2 HNRNPL HOXC4 IL33 LOXL3 MUTYH NRG2 PAXBP1 PKD2 PSTPIP2 RAB29 REEP2 RER1 RPP14 SCPEP1 SELENON SH2D2A TRIM44 VAMP7 VIRMA XKRX ZDHHC6 ZNF230 ZNF534

Column: EMS181817-supplement-Supplemenatry_tables.pdf-462-GALNT9
Genes (23): AGK BRF2 CALM3 CBX8 CDK11B CPN1 CPSF1 DCAF1 DNAJC17 EID1 FKBP1A FNTA FTSJ1 GFI1B HS6ST2 PDS5B RITA1 SEC11C SPINK4 TCEA3 TRIM13 ZNF3 ZRSR2
